Paper: PMC11450609
Source: Rummagene, which extracts columns of genes from supplementary tables. Genes are given as human symbols even where the study used another organism, and not in the table's order.

Column: EPI4-9-1697.nxml-TABLE_2-Gene
Genes (10): CDKL5 CHD2 GNAO1 GRIN2A KCNT1 MECP2 PCDH19 SCN1A SYNGAP1 SZT2

Column: EPI4-9-1697-s005.docx-0-Gene
Genes (37): ADSL ALDH4A1 ALDH7A1 ALG11 ALG13 AP3B2 ARHGEF9 ARV1 ARX ATP1A3 ATP7A BRAT1 BTD CACNA1A CACNA1E CASK CDKL5 CHD2 CLCN4 CLCN6 CPLX1 CSTB DCX DEPDC5 DOCK7 EEF1A2 EPM2A FARS2 FGF12 FOLR1 FOXG1 FRRS1L GABBR2 GABRA1 GABRB3 GABRG2 GAMT

Column: EPI4-9-1697-s005.docx-0-Gene_1
Genes (37): GPHN GRIN1 GRIN2A GRIN2B GRIN2D HCN1 KCNA2 KCNC1 KCND3 KCNH5 KCNJ10 KCNQ2 KCNT1 MAGI2 MECP2 MEF2C NBEA NEDD4L NHLRC1 NPRL3 NR2F1 PAFAH1B1 PAH PCDH19 PHACTR1 PIGN PIGO PIGT PLCB1 PNKP PNPO PRRT2 QARS1 RARS2 SCARB2 SCN1A SCN1B

Column: EPI4-9-1697-s005.docx-0-Gene_2
Genes (34): GNAO1 GNB1 SCN2A SCN8A SCN9A SETBP1 SIK1 SLC12A5 SLC13A5 SLC19A3 SLC1A4 SLC25A22 SLC2A1 SLC35A2 SLC6A1 SLC6A8 SPTAN1 ST3GAL3 ST3GAL5 STXBP1 SYNGAP1 SYNJ1 SZT2 TBC1D24 TCF4 TNK2 TPP1 TTPA TUBA1A TUBB4A UBA5 UBE3A WDR45 WWOX
